Source: Rummagene, which extracts columns of genes from supplementary tables. Genes are given as human symbols even where the study used another organism, and not in the table's order.

Genes (23): ANKRD36, ANKRD36C, AQP7, CDC27, CFTR, EPCIP, FRG1, KCNJ12, MAP2K3, MUC2, MUC3A, NXPE1, OR4C3, OR4C5, OR9G1, PDE4DIP, POTEJ, PRAMEF11, PRIM2, RAB6C, ROBO2, ROCK1, TAS2R31
Column: 1471-2105-15-S11-S6-S7.xlsx-Sheet1-Unnamed_7
Caption: studied the number of SNVs per gene for Korean only SNVs. A total of 53,**7**  Additional file 7Supplementary Table S5 A list of genes involved in Korean SNVs (SNV-1, SNV-35, SNV-1/ns and SNV-35/ns) and the SNV count per gene  Click here for file

Paper: PMC4251052
